Paper: PMC11930811
Gene lists read by software from the paper's tables and supplementary files (Rummagene). Names were converted to human gene symbols, whatever the organism studied; row order is not kept.

Column: Table1.docx-0-Gene
Genes (64): DYNC2H1, FBN2, PHEX, MIA3, NIPBL, LONP1, LZTR1, PAPSS2, EFNB1, COL11A1, HSPG2, TBX6, SALL1, EP300, NF1, EXT2, EVC, FGFR2, LEMD3, SMC1A, ESCO2, TRPV4, GALNS, SGSH, CREBBP, CBFB, COL10A1, FLNB, MASP1, COL1A2, KIF22, ANKH, EXT1, TCF12, PLOD2, CUL7, COMP, FGFR3, TMEM38B, COL11A2, GNPTAB, DYM, SMARCAL1, FBN1, HPGD, PLS3, RBM8A, DVL1, NFIX, TRPS1, AMER1, TPO, GJA1, ALX4, PTPN11, GNAS, ALPL, FN1, BRAF, COL2A1, SLCO2A1, LRP5, SOS1, COL1A1

Column: Table2.docx-0-Gene
Genes (21): COMP, HPGD, DVL1, TCF12, NIPBL, EFNB1, SALL1, COL10A1, CBFB, NFIX, HSPG2, CUL7, DYNC2H1, AMER1, COL11A2, PLOD2, NF1, COL1A2, MASP1, GJA1, COL2A1

Column: Table3.docx-0-Gene
Genes (6): LONP1, CLCN7, WDR19, CYP27B1, GDF5, CUL7
